Paper: PMC3676784
Gene lists read by software from the paper's tables and supplementary files (Rummagene). Names were converted to human gene symbols, whatever the organism studied; row order is not kept.

Column: ijms-14-09305-s001.pdf-0-Unnamed_0
Caption: human miRNAs (hsa-miR-645, hsa-miR-603 and hsa-miR-1224-5p) were identified within the endo-siRNA derived from RMRP (**Supplementary Figure S1A**)
Genes (19): ZFAND3, SPRY3, SMARCA1, XPO1, APPL2, RAB22A, SOX30, WNK1, TBC1D20, TNKS, GJC1, PPM1E, UBA2, B3GALNT1, SLC8A1, ZNF664, STK40, MEF2A, PHYHIPL

Column: ijms-14-09305-s001.pdf-1-mRNAs
Caption: human miRNAs (hsa-miR-645, hsa-miR-603 and hsa-miR-1224-5p) were identified within the endo-siRNA derived from RMRP (**Supplementary Figure S1A**)
Genes (17): SOX30, CREM, GCA, UBA2, NF1, APPL2, TMX3, B3GALNT1, CCDC66, MCL1, PHYHIPL, SMARCA1, SPANXN1, RAB5A, ZNF521, DACH1, ZNF449

Column: ijms-14-09305-s001.pdf-3-Unnamed_1
Caption: human miRNAs (hsa-miR-645, hsa-miR-603 and hsa-miR-1224-5p) were identified within the endo-siRNA derived from RMRP (**Supplementary Figure S1A**)
Genes (18): FSTL4, DCAF10, SLC8A1, MCL1, KCNN1, GJC1, SLC5A3, TNKS, PCDH11X, RANBP10, PHYHIPL, KLHL12, PCDH11Y, RAB22A, ACVR1B, MCFD2, LIMD1, IPCEF1
